Paper: PMC10014767
Source: Rummagene, which extracts columns of genes from supplementary tables. Genes are given as human symbols even where the study used another organism, and not in the table's order.

Column: 10555_2023_Article_10087.nxml--Mimicry_gene
Caption: genome-wide CNV analysis revealed copy number gain of several CD genes including new ones: CD**1**  Ectopic immune cell gene expressions in cancer cellsCD1aCD1eCD20CD36CD40CD47CD48CD58CD68CD70CD84CD90CD93CD152CTLA4CD160CD166CD172SIRPACD209CD217CD247CD252CD274PDL1CD276B3-H2CD320CD336IDO1
Genes (19): CD68 CD47 IDO1 TNFSF4 CD160 CD70 ALCAM IL17RA CD247 CD40 CD320 CD84 CD93 CD36 NCR2 THY1 CD48 CD209 CD58
